Source: Rummagene, which extracts columns of genes from supplementary tables. Genes are given as human symbols even where the study used another organism, and not in the table's order.

Genes (291): DUSP10, TRAF3IP2, RAB31, HLF, RAB7A, EMX2, BLOC1S2, TPM3, CIDEA, GPR68, IQSEC3, HOMEZ, RGS3, SEPTIN6, EDN1, EPHA4, RASL10B, CCND1, HOXA6, CAPN5, THBS1, HOXA3, DMRT2, FRAT2, TPM4, TBC1D8, PDK2, RARB, STMN2, NR2F1, H4C8, DDR1, GNG7, DLG4, LRRFIP1, CD34, ARHGEF4, LRP1B, CITED2, ZNF69, MAP3K12, P2RX6, CHIC2, ICAM1, STAT6, ADM, ADAM9, PPP1R15A, CSF2RB, FOXP1, PTPRJ, SIPA1L1, SFMBT1, VAV2, GMCL1, FGF2, GLIS1, ADCY7, PLP2, GRIA3, ARHGAP15, EDARADD, HOXA5, S100A1, CORO1C, DAB2IP, TNFAIP6, VEGFA, TNFRSF10C, PITX2, LASP1, HEXIM1, ZNF546, SMOC2, MSX2, PPARGC1B, CECR2, ZNF415, AGTR1, DMRT3, DMRTA1, BHLHE22, NUP93, ZFAT, ETV6, EIF4EBP2, FGFRL1, BAG4, ARHGAP6, SLC7A1, GJA1, TFDP1, ESR1, RERG, ARHGEF16, TOB1, BMX, FYN, CTNNA1, ARHGEF37, DOK5, BASP1, LGALS9, GIPR, SFMBT2, HCAR2, CDKN2C, IL6R, ELMO1, BID, GRB2, CCN2, PTK2B, RRBP1, RTN1, TBX4, TRIM16, EPHB2, HOXC4, CHAF1B, RRAGC, BMAL2, PFKFB1, NPR3, GHR, F2RL3, PKNOX2, GMIP, ELP3, ANXA5, DGKA, PMEPA1, CNTN6, FFAR2, SH3BGRL, RAB3A, TIAM1, CCNA2, FANCE, MSN, SIK2, CAMK1, CCND2, RAD21, GNA14, NDEL1, RAB3C, RGS17, PIM1, BCL6, PRKAB1, SIT1, RAB9A, TENM4, FGF1, NTRK3, PEX11A, ABCC9, SP5, HEY2, IFT57, CNIH3, TFG, PDCD1LG2, TRIM55, SOX12, ADRB1, ARF6, STK38, NPR1, ARL4A, PDLIM1, FGFR2, KLF15, CSNK2A2, CHP1, IRAK2, KDM2B, NCSTN, SCAI, DAP, PLCXD3, SIRT1, ZNF334, ID2, GLI1, IL15, POFUT1, FOXP2, EYA2, RXRG, JDP2, UBP1, ING1, RASSF2, ADRB3, PTPRF, EXT1, CPE, PTK7, BMP3, NRIP1, PEDS1-UBE2V1, ARHGAP11A, RGS22, ARHGEF26, HOXD1, KCNIP2, BTG2, FADS1, CNKSR3, OPN4, SNCAIP, TCF7, RASA3, DNAJB6, GLRA1, ZFP69, MKX, GPR39, HMOX1, PPP2R5A, IFT27, F2R, ATP6AP2, CSF1, FGF11, HOXB4, TACSTD2, CD14, SSTR2, IFI16, GNG2, STAT3, TNFRSF10A, GNAI1, ADH1A, TNFAIP3, SRC, SLIT2, GPHN, ANG, DAPK2, LBP, ERBB2, FGF10, IL20RB, MESD, GNB1, MPP1, RABIF, CCL2, TYRO3, PRKAG2, MAP3K5, PPP4R1, ZNF530, ESR2, LMO4, LMO2, STAT5A, ZC4H2, CALM3, FCER1A, MET, ZWINT, PCBD1, MPZL1, STK17B, HOXA9, ADAM17, PPP1R1B, WWC1, RORB, NPY1R, AGT, MLX, RSPO1, MSC, MERTK, ANKDD1A, AKAP12, ARRB1, RASSF4, NCAM1, CD38, HTATIP2, SLC20A1, PREX1, RND3, YWHAH
Column: pcbi.1009563.s014.xlsx-ST4-S4_Table_Phenotypic_master_regulator_MR_list_with_pleiotropy_count
Caption: **S4 Table**  Phenotypic master regulator (MR) list with pleiotropy count.(XLSX)  Click here for additional data file

Genes (38): HEYL, AGER, KLF14, MICB, FADS1, PPIE, AFF1, NR1H3, MAFF, TP53BP1, TCF19, HLA-DOB, ZNF664, BCL3, APOE, CITED2, NEURL2, MLXIPL, NOTCH4, ZNF682, SOX7, KAT8, DOCK7, ATF6B, MPP2, POU5F1, CLDN4, CAD, GRB14, EYA2, HERPUD1, CSNK2B, MACF1, BAIAP2L2, DDIT3, ZNF668, PREB, ZNF688
Column: pcbi.1009563.s019.xlsx-ST9-Unnamed_5
Caption: S5–**S9**  cis-eQTL and aQTL results between Triglycerides GWAS SNPs and genes with at least one significant QTL at FDR < 0.05.(XLSX)  Click here for additional data file

Genes (6): NR2F1, DMRTA1, ESR2, CAPN5, RGS22, TBX4
Column: pcbi.1009563.s024.xlsx-ST14-Unnamed_5
Caption: trans-eQTL and aQTL results between HDL GWAS SNPs and HDL master regulators (MRs) with at least one significant QTL at the locus at FDR < 0.05.(XLSX)  Click here for additional data file

Genes (48): ID2, RGS3, GLIS1, CECR2, GNA14, STK38, CPE, ZNF334, MSC, MSN, DMRTA1, DAPK2, CCND2, CIDEA, HMOX1, HEXIM1, GPR39, PTPRJ, DOK5, PMEPA1, CSNK2A2, EDARADD, LMO4, ARHGEF26, ANG, TYRO3, HOXA3, YWHAH, TACSTD2, KCNIP2, WWC1, TBX4, RTN1, DAB2IP, ADRB1, P2RX6, ANXA5, ZNF415, TNFAIP6, RASSF4, RND3, GIPR, RASL10B, BMP3, RSPO1, MKX, GMIP, GLRA1
Column: pcbi.1009563.s022.xlsx-ST12-Unnamed_5
Caption: trans-eQTL and aQTL results between BMI-adjusted WHR GWAS SNPs and WHR master regulators (MRs) with at least one significant QTL at the locus at FDR < 0.05.(XLSX)  Click here for additional data file

Genes (53): ATF6B, RAD21, ZNF34, DNLZ, EYA2, PDE8B, LYL1, RGS11, LINGO1, OPRL1, HLA-DOB, RPS6, PTEN, PLA2G4B, CITED2, GIPR, PLEKHA1, ZZEF1, CARD9, TNFSF12, KLF14, GRB14, CBFA2T2, HHEX, PTH1R, TCF19, CALR, POMC, GPSM1, MESP2, JMJD7-PLA2G4B, ZNF517, CDK8, POU5F1, MACF1, PPIE, TSC22D2, HMG20A, PDGFC, JAZF1, ZNF251, MAP4K2, ZNF664, KREMEN1, IRS1, FFAR4, WFS1, NOTCH4, MICB, HNF1A, CDKN2B, ZBED3, P2RX4
Column: pcbi.1009563.s017.xlsx-ST7-Unnamed_5
Caption: cis-eQTL and aQTL results between BMI-adjusted T2D GWAS SNPs and genes with at least one significant QTL at FDR < 0.05.(XLSX)  Click here for additional data file

Genes (59): CECR2, H4C8, CIDEA, ANG, MAP3K5, EPHB2, CSNK2A2, DDR1, GPHN, RGS3, SIRT1, PIM1, ID2, HLF, BTG2, PPP4R1, ESR1, GHR, DAPK2, GNA14, P2RX6, HOMEZ, RASSF4, DMRT2, ABCC9, ZFAT, RTN1, PRKAG2, PDLIM1, NTRK3, RORB, STMN2, ADH1A, RRBP1, AKAP12, MKX, ARHGEF26, LASP1, LRRFIP1, RASL10B, ARRB1, RND3, NCAM1, FGF10, ADRB1, GNAI1, BMP3, GLRA1, CHAF1B, MET, ARHGEF37, RXRG, POFUT1, PTPRJ, ZNF334, EIF4EBP2, TBX4, TENM4, TNFRSF10C
Column: pcbi.1009563.s021.xlsx-ST11-Unnamed_5
Caption: **S11**  trans-eQTL and aQTL results between BMI GWAS SNPs and BMI master regulators (MRs) with at least one significant QTL at the locus at FDR < 0.05.(XLSX)  Click here for additional data file

Genes (40): RHPN1, NR1H3, GRB14, MLXIPL, FADS1, SCARB1, PRMT7, HERPUD1, PPIE, SNX13, DR1, FICD, RAC1, HCAR3, LILRB3, FZD9, CITED2, AFF1, UBE2L3, ADH1A, NFATC3, NISCH, FASTK, HMGN2, ZNF700, APOE, PDE3A, MACF1, ARHGAP1, GPSM2, CSF1, HCAR2, KLF14, SOX7, HCAR1, ZNF664, CELSR2, LILRB2, ZNF577, MADD
Column: pcbi.1009563.s018.xlsx-ST8-Unnamed_5
Caption: cis-eQTL and aQTL results between HDL GWAS SNPs and genes with at least one significant QTL at FDR < 0.05.(XLSX)  Click here for additional data file

Genes (183): PAX8, TMOD2, CAMLG, GLP2R, APOE, SOX7, ADAM10, NTRK2, PSD4, PLD2, ARHGAP19, ZNF664, KLF14, FEZ2, TBX6, ZSCAN21, PRMT7, RAC1, EML4, LOXL2, TRIM27, ZBTB7B, EPHB2, PSIP1, TCEANC2, NEO1, PRMT6, HMG20A, YWHAZ, OPN4, SOCS5, OPRL1, ARL4D, HMGN1, ARL3, ZNF232, HCAR3, KCNIP2, PPIE, RABEP1, POMC, IKZF4, BAK1, BBC3, TCFL5, ZNF362, DIDO1, INVS, ERCC8, MADD, EXOSC6, JADE1, MRGPRF, PBXIP1, MED24, CAMKK2, ARHGEF28, SFMBT1, PFDN1, PRDM8, CHRNE, ZNF142, ZDHHC21, ZFP64, TP53BP1, POU5F1, ZSCAN31, SH3BGR, SMARCD2, IL20RB, RGS7BP, RND2, RIT1, TCF19, TUSC3, PILRB, ZNF26, USP6, TCEA3, MEAF6, HOXC9, MRAS, HOXC6, HCAR2, ZNF501, NR1H3, RRN3, FARP1, NOTCH4, RELN, TIPIN, RALGAPA1, EVI5, ADCY3, HCAR1, UNC5CL, ZNF668, ARHGEF26, SNX17, KDM3B, SH2B1, UBN1, TIPARP, TRIM33, RASA1, BAIAP2L2, MPP3, RGS19, CASP9, ZSWIM7, CCNL1, POLR2L, CBX8, ELP3, GFRA3, KDM5A, YEATS4, PPP1CB, HOXA1, ITPR3, DVL3, EPHA3, MAPK6, NLRC3, NCKIPSD, LIMD1, NKX3-1, DAP3, TBX15, ZCCHC8, SIM1, ASB16, EDNRB, ZNF502, MED20, MAP2K5, ZNF322, ERC1, HEY2, JUND, LYL1, GPRC5B, IGHMBP2, TNFRSF14, FRS3, AFF3, ZFYVE1, P2RX4, RGS17, NFATC2IP, S100A11, HOXC10, KAT8, WNK1, GP1BA, SORT1, FGFR1, FAM13B, HOXB3, MTOR, ZNF589, PICK1, SKAP2, MAP2K1, MAP3K3, BID, GRB14, EPS15, ZNF605, HIPK1, MED16, ADORA2B, L3MBTL3, ATF6B, ZDHHC2, PIK3R3, MAPRE3, SP1, ARHGAP1, HOXB2, NFATC3, ZNF500, NT5C2
Column: pcbi.1009563.s015.xlsx-ST5-Unnamed_5
Caption: **S5**  cis-eQTL and aQTL results between BMI GWAS SNPs and genes with at least one significant QTL at FDR < 0.05.(XLSX)  Click here for additional data file

Genes (5): AGT, NCSTN, HOXC4, TBX4, RABIF
Column: pcbi.1009563.s025.xlsx-ST15-Unnamed_5
Caption: S11–**S15**  trans-eQTL and aQTL results between Triglycerides GWAS SNPs and Triglycerides master regulators (MRs) with at least one significant QTL at the locus at FDR < 0.05(XLSX)  Click here for additional data file

Genes (11): HOXA11, ZNF664, HOXC5, SFMBT1, HOXC8, EYA2, TBX15, RFX7, TIPARP, JUND, GRB14
Column: pcbi.1009563.s016.xlsx-ST6-Unnamed_5
Caption: cis-eQTL and aQTL results between BMI-adjusted WHR GWAS SNPs and genes with at least one significant QTL at FDR < 0.05.(XLSX)  Click here for additional data file

Genes (11): USP6, KDM5A, FAM13B, ERC1, EPHB2, KLF14, KDM3B, HHEX, WNK1, PAX8, HCAR3
Column: pcbi.1009563.s020.xlsx-ST10-Unnamed_6
Caption: **S10 Table**  cis-aRegulators significant at FDR < 0.05.(XLSX)  Click here for additional data file

Paper: PMC8639061
